Paper: PMC12799884
Gene lists read by software from the paper's tables and supplementary files (Rummagene). Names were converted to human gene symbols, whatever the organism studied; row order is not kept.

Column: 12672_2025_Article_4203.nxml-Table_5-Protein; 12672_2025_4203_MOESM1_ESM.docx-1-Proteins; 12672_2025_4203_MOESM1_ESM.docx-2-Protein; 12672_2025_4203_MOESM1_ESM.docx-3-Protein; 12672_2025_4203_MOESM1_ESM.docx-4-Protein; and 7 more
Genes (8): AKT1 SMAD3 ROR1 ROR2 RPS6 CDH1 UBC AR

Column: 12672_2025_Article_4203.nxml-Table_6-Target_protein
Genes (7): SMAD3 UBC AR ROR1 AKT1 RPS6 ROR2
